Paper: PMC12487850 (part 1 of 2)
Gene lists read by software from the paper's tables and supplementary files (Rummagene). Names were converted to human gene symbols, whatever the organism studied; row order is not kept.

Column: jciinsight-10-194497-s057.pdf-31-EGFR
Genes (15): SLC30A1, CYBRD1, TMC5, ATP7A, FTL, SLC39A4, IGF1R, SLC30A10, ATP2B1, SLC30A4, SLC30A2, VEGFA, MT1X, MT1E, STEAP2

Column: jciinsight-10-194497-s057.pdf-31-GSTA2
Genes (9): DEFA5, ITGB8, REG3A, GP2, REG1A, ITLN1, GPX2, LYZ, ITLN2

Column: jciinsight-10-194497-s057.pdf-32-ODC1
Genes (22): SLC6A14, SLC7A8, SLC36A1, SLC25A39, SLC16A10, GDA, SLC20A2, GSTA2, SLC38A2, SLC7A9, SCNN1D, SLC1A1, SLC26A2, SLC3A2, SLC17A1, GLS, SLC1A5, CD74, SCNN1A, SLC6A20, ALDOB, PCSK5

Column: jciinsight-10-194497-s057.pdf-32-Unnamed_1
Genes (25): APOB, EPHX2, SLC27A4, ACSL5, FABP6, ALPI, APOA4, MR1, APOM, GK, DGAT1, LPGAT1, CREB3L3, BSCL2, PCK2, NPC1L1, FABP1, SLC27A2, APOBEC1, CD36, SCARB1, ABCG8, APOC3, MTTP, FABP2

Column: jciinsight-10-194497-s057.pdf-32-ATP7A
Genes (17): CUBN, FABP6, DPP4, CBR1, SLC23A1, RBP2, TCN2, NR1H4, CYP4F2, ABCC2, CYP2C18, ABCC3, SI, SLC51A, SLC51B, SLC10A2, CYP3A4

Column: jciinsight-10-194497-s057.pdf-32-Unnamed_3
Genes (20): AQP7, BTD, TCN2, SLC22A4, SLC52A1, CYP4F3, AQP3, VNN1, AQP10, SLC23A1, BCO1, BCO2, AMN, CYP4F2, AQP11, SLC23A3, RDH5, RBP4, AQP1, SLC5A1

Column: jciinsight-10-194497-s057.pdf-36-SLC26A3
Genes (5): NHERF1, SLC4A4, SLC9A1, SLC26A2, SCNN1D

Column: jciinsight-10-194497-s057.pdf-37-TCN2
Genes (8): CYP4F2, SLC51A, SLC51B, FABP6, SLC10A2, ABCC3, NR1H4, RBP2

Column: jciinsight-10-194497-s057.pdf-37-RBP4
Genes (13): SLC23A1, BCO1, CYP4F2, RBP2, TCN2, SLC22A4, CYP4F3, DHRS9, VNN1, SLC23A3, RDH5, BCO2, SLC52A1

Column: jciinsight-10-194497-s057.pdf-38-CYP3A4
Genes (5): CDHR5, EZR, MUC3A, MYO15B, MUC17

Column: jciinsight-10-194497-s057.pdf-38-Unnamed_0
Genes (6): BMP2, PRAP1, EGFR, THRB, RAP1B, BIRC3

Column: jciinsight-10-194497-s059.xls-Fig_7E-Unnamed_1; jciinsight-10-194497-s059.xls-Fig_8E-Unnamed_1; jciinsight-10-194497-s059.xls-Sup_Fig_9-Unnamed_1; jciinsight-10-194497-s059.xls-Sup_Fig_11-Unnamed_1
Genes (257): ERBB3, MT1X, STEAP2, DMBT1, THRB, AQP1, SLC39A7, MYC, SLC7A7, MT1F, ALPI, BIRC3, LYZ, GP2, MOGAT2, CAV1, ATP2B1, GSTA2, ABCG8, SLC3A1, SLC1A5, SLC2A7, SLC26A2, GMDS, MT1E, SLC25A39, MT1H, MFSD2A, ITGB8, CYBRD1, ANPEP, CYP2C18, CLDN1, SCARB1, BSCL2, SLC6A20, TFRC, BTD, SLC30A4, SLC4A4, SLC5A1, MUC2, APOM, ITLN2, ACTN4, SLC2A1, EPHX2, AQP10, HLA-DRA, GAPDH, MKI67, BCO2, SLC27A2, ABCG2, AMN, CLDN7, GSTA4, BNIP5, SIK3, TNFAIP3, SLC7A6, SLC15A1, ABCC2, SULT2B1, RBP2, MTTP, HLA-DPA1, CYP4F3, BCO1, SLC16A1, GSTO2, RRM2, SLC11A2, LMO7, SULT1C2, SLC2A2, IDH2, SLC23A1, ENPEP, APOA1, SLC6A14, FABP1, SLC16A10, LIPA, GLS, HLA-DMB, APOC3, SLC5A11, CD320, ELF3, PCSK5, SLC39A14, PRAP1, SLC51A, OXCT1, SULT2A1, SLC17A1, HMGCS2, LGR5, MYO15B, SLC10A2, SULT1A4, SULT1B1, KRT8, TCN2, SLC30A10, OCLN, CREB3L3, HLA-A, DGAT2, BMP2, LDAF1, REG1A, SLC46A1, CYP2C9, EGFR, ITLN1, ACAT2, LRP2, MYH14, SLC9A1, ODC1, PIK3CA, SULT1A3, APOA4, SLC5A9, AQP11, MT1A, SULT1A1, MUC13, MUC3A, SLC7A8, SLC7A11, FTH1, ALDH7A1, SLC7A9, SLC31A1, MT2A, SLC20A2, SLC37A4, GGCT, CLDN3, SLC27A3, HLA-DRB5, DPP4, FABP6, MUC17, HKDC1, NPC1L1, RDH5, SI, SLC40A1, APOB, SLC39A5, CLDN4, NHERF1, SLC2A5, VEGFA, HLA-F, TFF3, DGAT1, SLC27A4, SCNN1D, MR1, SLC52A1, CUBN, AQP7, TMPRSS15, EZR, HLA-B, SCNN1A, PDK4, NOTCH1, SLC6A19, ATF3, HLA-DQB1, KRT20, HLA-DRB1, ACSM3, SULT4A1, SLC30A2, SLC30A5, SLC1A1, SLC39A8, ABCG5, SLC3A2, HLA-C, HLA-DQA1, MT1M, F11R, CD74, CYP3A5, TJP1, CRACD, SLC38A2, CYP3A4, ALDOB, SLC12A2, SLC11A1, FMO5, REG3A, CDHR5, TMC5, LPGAT1, SULT1E1, DEFA5, DEFA6, HLA-DPB1, TP53, ACSL5, CBR1, PEPD, CYP4F2, SLC36A1, SLC51B, HLA-E, CCND1, GSS, AQP3, PCK2, GDA, DHRS9, TJP2, SULT1A2, HLA-DMA, SLC23A3, FABP2, MGAM, ATP7A, SLC27A6, SLC30A1, PCK1, FTL, LCT, RBP4, MT1G, SLC27A1, GPX2, SLC22A4, ALDH5A1, CGN, NR1H4, LDLR, RAP1B, APOBEC1, GK, NR5A2, SLC27A5, SLC39A4, MOGAT3, GSTA1, VNN1, SLC39A1, ABCC3, SLC26A3, CD36, HEPH

Column: jciinsight-10-194497-s059.xls-Fig_8A-gene
Genes (1125): ARL14, ACAA1, CMPK1, KRT8, TUBB4B, GK, EXOC6B, RALY, RPS5, DYNLL1, TM9SF3, HDHD3, SAMSN1, DYNLT1, FABP2, RPS27, NHERF1, SNX9, TGFB1, ARPC3, SSR3, PDLIM1, CTSD, ABLIM1, ACSL5, SI, GADD45B, RPL30, ACTN4, C19orf53, MT-ATP8, PLEKHA7, SLC15A1, REG1A, COX6C, STK4, TCF25, MT-ND3, ARF6, UBE2D3, BBLN, S100A10, SEPTIN9, TXNDC5, TMA7, UQCRC2, IQGAP1, LCP1, TRAPPC1, TAGAP, SDF4, SEPTIN1, ID2, SAP18, IL2RG, HEBP2, PCBP2, HNRNPC, MCU, ANXA2, SRSF11, PRR13, PTPN22, DHRS11, CD44, ZC3H12A, FAM177A1, OCLN, RAN, G3BP2, ACY1, CNBP, SMG1, NECTIN2, PDGFA, NFKBIA, EPB41L5, BTF3, NFE2L2, MRPL41, LDHB, SULT1A1, GPBP1, ANKRD28, RPS13, COTL1, GLS, CDHR2, PTPRCAP, FOS, CAMK2N1, LEPROTL1, CD151, C12orf57, CAST, ARPC1B, PFDN5, SAT1, OSTF1, TMEM45B, NR4A2, RPS12, MT-ND4, HEPH, HMGN1, LDLRAD4, ATP5F1D, PTPRH, TOP1, PCBP1, GADD45A, NKG7, SNRPD2, AP1AR, NDUFC1, ARL6IP1, NR3C1, FUS, RPL35, PATJ, NFKB1, AFF4, MT-ND6, CISD3, RPL14, SIK3, BIRC3, HNF4G, ATF3, ELL2, SEC61G, RACK1, KIAA1671, EPS8, NDUFC2, HP1BP3, SH3BGRL3, UQCR10, CES2, EEF1A1, PABPC1, ARID1B, PSMA7, RPL28, ARGLU1, TPD52, RAB2A, HLA-B, STK17A, RPL24, CALM3, UBE2B, RPS25, PNP, KHDRBS1, ITPKC, NDUFB11, NUCLEOLIN, TES, MT-CO1, SEMA6A, ARHGAP26, YWHAE, NDUFA3, ECI1, DPYD, TRMT112, NDUFA6, LRBA, GNAS, CD63, ACTR3, JUNB, APOA1, HSD17B11, FIS1, ATP5PD, CCNL1, CYP2C18, GSTP1, TAX1BP1, TPM4, MAP2K2, PTP4A2, SSR4, RPL8, HNRNPAB, PSEN1, UBL5, CHCHD10, TNFAIP3, UBALD2, DAZAP2, GTF2B, AGFG1, NCOR1, SPAG9, SUCLG1, OXSR1, IFITM2, ATP5PO, BSG, ZZEF1, MALL, CST3, VPS28, TPM1, LIPH, CIB1, TENT5A, EIF4A2, CYP3A5, REEP3, CYBA, RAC2, ARF1, CSDE1, SRSF5, NDUFS7, KRTCAP2, HDLBP, FNDC3B, NDUFB4, PPP1CA, ATP6V1G1, VDAC2, TMPRSS15, ALKBH7, ALPI, MGAT4B, INTS6, EPB41L3, PIP5K1B, HNF4A, EPS8L2, CTSC, PRRC2C, RPL37A, GLRX, NDUFB8, HSP90AA1, RPL10A, HBEGF, HSPE1, LAPTM5, DDIT4, TM4SF4, RPL18A, FOXJ3, CIRBP, FCGRT, EML4, EFHD2, EIF3H, SEPTIN7, NDUFS8, EZR, SLC5A1, CD53, P4HB, RPS8, CAP1, CALR, FAM3C, COXFA4, HHLA2, NR4A1, RPS27A, TMEM59, TAF10, SRI, APBB1IP, COX7C, LSR, H2AJ, CTNNA1, GNG5, RPL34, PPP1R15A, COPE, COX7B, SNRPB, PDE4D, SLC25A3, ABHD2, FLNB, WDR83OS, C3orf85, PTGES3, MAP7, TMPRSS2, HSPA1B, ZFP36, SMIM24, CFL1, HLA-DRB1, FOSB, SLMAP, PPIB, COG5, XBP1, AKR1A1, CD2, SQSTM1, N4BP2L2, RHOC, TUBA1C, PPP1R16A, BRK1, RTN4, HERC4, NR3C2, SPINK1, PTMA, PIGR, RPS20, SERBP1, PDE4B, UBXN1, TAGLN2, CLTB, FKBP8, MT-ND2, HEBP1, TENT5C, LMO7, SELENOP, MT-ND1, SRSF2, BLOC1S1, MYO5B, FAU, RPL7A, SSR2, ITM2B, SERF2, STAT3, ATP5F1B, F11R, UQCR11, TOR1AIP2, CUX1, FYN, RPSA, STAT4, ETNK1, DSC2, ATP5PF, PDIA6, PRKCA, CHD2, REEP6, DGAT1, SPTAN1, KRT20, ELF1, PCK1, NME2, MT2A, KTN1, EWSR1, SLC25A5, ARHGEF5, RGS2, NOP53, HSP90AB1, ATP1B1, CDKN1B, HNRNPK, VIL1, MAP3K13, EIF4G2, SUMO2, CLIC1, CD48, RPL5, ADIRF, PRDX5, EIF3L, SPINT1, PDCD4, CLDN4, AREG, CTNNB1, ZSWIM6, ZBTB20, ST13, PLAAT4, FKBP1A, ABTB2, C19orf33, EEF2, TSC22D3, CREB3L3, IFITM1, HLA-E, HINT1, RELB, SIPA1L3, GDA, MAGI1, CORO1A, MVP, MISP, UBE2H, FOXO3, NAP1L1, PPIA, TNIP1, SRRM1, TCEA1, FBP1, ARIH1, KLF5, ATP5MC1, CTSE, SEC31A, EVL, CA2, MECOM, FOXP1, NDUFS5, BZW1, ETS2, LARGE1, CDC42SE2, AKAP9, BIRC6, PSAP, UBA52, HMGB1, PSME1, DST, SEM1, TYMP, CD37, CD164, APOB, ANP32B, ST14, BNIP5, PGK1, ARF4, RPL13A, ALDOA, RPS11, RBM8A, ROMO1, CALM2, ANAPC16, EDF1, CROCC, KMT2E, LAMA3, HIVEP2, UBXN4, EPPK1, TMBIM6, DUSP1, CD7, TMEM256, CYTIP, PTPRC, KMT2C, TM6SF2, PAFAH1B1, MYO1A, APOA4, ATP5MG, EPS8L3, RPL18, MBP, LGALS4, EIF3F, CD3D, GABARAP, CGN, SND1, ELOB, MYH14, SERPINB6, NDUFB9, CAPZB, EEF1B2, YBX1, RPL9, RPL4, RBM47, POLR2A, TNIK, BAIAP2L1, COX4I1, SPTBN1, SERPINA1, ZFP36L2, RPS18, TMSB10, ATF4, ELF3, MDK, SERPINB1, SRSF3, PDIA3, ACTG1, CD8A, HLA-DRA, CANX, SHROOM3, FXYD5, SLC4A7, WSB1, PRELID1, CIDEB, ADIPOR2, MGAT5, PSMB10, RPL36AL, ATP2B1, GCNT3, SFPQ, MUC3A, SMCHD1, MCL1, RAP1B, CBLC, PSMB9, TOMM7, ATP5F1C, AKAP13, HMGN2, HSPA1A, SLC9A1, NBEAL1, FOXN3, RPL41, MTTP, ADI1, SLC4A4, HSPA8, FOLH1, SLC25A6, H4C3, APRT, RBM6, MYL12B, RPS15A, CTSZ, CD2AP, RBM3, SEC11C, EPN1, RHOA, LMNA, RABGAP1L, TLE5, ATP5F1E, CAPG, TNFRSF1A, DNPH1, PERP, PFN1, PSMB8, PNPLA2, RPL13, H1-10, ARPC5, RPS28, AURKAIP1, NR5A2, NBL1, GSTK1, ATP1A1, ARID4B, NDUFA1, OPTN, KDM6B, SELENOS, CEBPD, TFG, HNRNPD, YPEL5, DNAJA1, SPINT2, SLC6A19, MUC17, JPT1, NAPRT, SEC62, CEMIP2, ADA, MYO1E, PPDPF, DDX17, EIF4A1, SFN, SF1, CD96, SRGN, ATP5F1A, STK24, TPM3, RPS26, SRSF7, PTPRF, TPT1, COX6A1, UQCRH, TRIR, CBR1, RPS6, EIF5, EGR1, FHIP1A, ATOX1, CRACD, CCSER1, ARL6IP5, SMIM22, PKN2, VAMP2, SELENOH, MAP3K8, GNG12, NDUFB2, ACTB, VDAC1, DNAJB1, PRAP1, SCAND1, MZB1, FAM3B, RPLP0, TSC22D2, UBC, CCL5, SPCS2, CDC37, CFLAR, CDK2AP2, FAT1, ADGRE5, PNN, SLC67A1, ACADVL, OST4, ANXA11, GNAI2, MYADM, UFC1, ATP1B3, RPL39, CAPNS1, EMP3, TCF12, ANKRD17, LDLR, FTH1, FAM13A, CDC42BPA, TMEM50A, STK17B, BRI3, RPS3A, NCOA4, H2AZ2, RAB6A, IL7R, SLC39A5, LGALS3BP, MAGI3, OGDH, JMJD1C, C11orf58, IER2, SPCS1, NPM1, NDUFB7, ERRFI1, HADHA, ERP29, RSRP1, NCOA7, PEBP1, WIPF1, MACC1, ATXN1, RBFOX2, DUSP2, BTG2, MT-ND4L, DDX21, NDUFB10, LAMTOR4, MICOS10, CYTH1, CAMK2D, RPS4X, ATP6V0C, RPL31, LCOR, RPLP1, RPL19, EIF5A, APOO, TNFRSF10B, EIF3K, MTDH, RBM39, TJP1, MYO6, JUND, RPS24, S100A11, PARD3B, SRP14, ATP5MF, COBL, RAB7A, CSNK1A1, RPL23, AGPAT2, NIPBL, VIM, SCP2, COX5A, RPL22, ISG15, JCHAIN, RPL36, NACA, TUBA1B, VPS37B, CD99, ANPEP, PITPNC1, SGMS2, MYH9, RAB11FIP1, RPL6, RHPN2, NFKB2, NDUFA2, CDH17, CLTA, GPX4, TMEM176A, ATP5MC3, KLF3, ETFB, LTB, FKBP11, EEF1D, KDELR1, USH1C, MZT2B, FAM135A, RGCC, VPS13A, RPS16, TMEM258, FNBP1, ABHD17A, RIPK1, RHOH, PRDX1, AKR1B10, CD74, RPL11, MT-ATP6, RPL29, GOLGA4, HSPB1, ATP5IF1, CDR2, CKLF, FAM107B, PHGR1, KIF13B, PLAUR, RGS1, NUCB1, RPS14, ANXA4, UBE2D2, RPS15, RAB10, CREM, TSPAN8, MYO7B, MT-CYB, RESF1, TMSB4X, POLR2L, HLA-A, IQGAP2, PTGR1, POLD4, SELENOW, IL32, LGALS1, FGD4, ZFAND6, CCNI, CYP3A4, SLC44A4, SET, GOLGB1, NEDD4L, CD3E, HKDC1, MAP1LC3B, AGR2, NDUFA13, H2AZ1, EEF1G, GNB1, JUN, CLDN3, OAT, MME, ATP5MC2, HLA-C, UQCRC1, SLC3A2, S100A6, AFDN, LLGL2, TM4SF20, RHOB, TUBB, SLC26A3, TSPAN3, RPS3, MALRD1, XRN1, VEGFA, ACO2, HPGD, TAOK3, RPL37, HSPA5, CDV3, CUTA, ALDOB, LAMB3, APOC3, HLA-F, MORF4L2, RNASEK, NFKBIZ, ANXA1, SYNE2, HERPUD1, ARL6IP4, SELENOK, EIF3E, HNRNPA1, RPS23, TICAM1, FTL, CD55, SLC25A37, FABP1, KLF4, H3-3A, KLF6, ANKRD11, LDHA, RPS2, RPL27A, HNRNPF, FKBP2, S100A14, RALGPS2, PRSS3, SLC25A1, CLDN7, GNB2, CARMIL1, MT-CO2, RPL17, RRBP1, SMAD3, MICALL2, HCLS1, LRRFIP1, RPL7, HNRNPA2B1, ATP5MK, SMDT1, ATP6V0E1, ARPC2, CALM1, COX7A2, RPL36A, CSNK1D, BCL3, RPL15, RPL21, ATP5ME, SKP1, ALDH2, RBL2, RAB1A, DBI, YWHAB, GIMAP7, MT1G, PARK7, FNBP4, HOOK2, RPL23A, FYB1, FRYL, SERP1, RPS9, KRT18, SYTL3, DAD1, DDX5, PHLDA2, PTGER4, RBP2, HSPD1, RIOK3, DNAJC1, KRT10, EIF3G, RAP1A, RNF213, SLC41A2, CD81, OAZ1, BAIAP2L2, GMDS, RPS19, DDX24, TXNDC17, ARHGDIB, IRF1, NEDD8, CRIP1, NDUFA11, DEK, SARAF, MKNK2, TUBB2A, TM4SF5, LGALS3, NDUFS6, SAT2, TLN1, UPP1, VCL, EPCAM, UBB, TXNIP, AGAP1, TMC5, MPST, KHK, AHNAK, CHCHD2, VAMP8, MT1E, SLC38A2, PLS1, BTG1, COX5B, RPS7, PABPN1, RPS21, CD24, LSP1, MBNL1, PLEC, PTPRK, CYCS, ARHGAP15, DSP, RPL10, RPS17, TMEM117, RPL12, ATP8B1, HSP90B1, RPL35A, ID1, CXADR, EXT1, CRYL1, COMMD6, LIMA1, KLRB1, TXN, CDKN1A, ATP5MJ, MUC13, AKR7A3, GCC2, CELF2, KRT19, BTBD9, RPS4Y1, MXD1, CDC42EP5, COX8A, UQCRB, CST7, JUP, S100A4, ATP2A2, PPP1CC, SEC61B, SDF2L1, H3-3B, COMTD1, GAPDH, MED13L, HCST, RPS27L, RPL32, CLDN15, GMFG, CYSTM1, PNRC1, EIF1, EPC1, PARP8, MT-ND5, RPS29, CD52, GSTA1, RND3, HNRNPU, WDR1, FHL2, RAC1, ZFP36L1, ZNF706, PCSK5, CALML4, MORF4L1, MIA2, TCF7L2, TMBIM1, MGST3, PDLIM5, HSPH1, LPIN2, RPL27, SOD1, PCK2, RCOR1, CXCR4, CDC42, LPP, ISG20, ABRACL, ARL4C, EIF4B, TGOLN2, ITGA6, PLAC8, MYL6, DHRS7, CYB5A, RPL26, CSNK2B, FBXO34, CDH1, PSME2, DUSP5, ENO1, HNRNPDL, APLP2, DRAP1, GUK1, SPATS2L, RPL38, B2M, RPLP2, ACTR2, TPI1, HNRNPA3, IFRD1, ARHGDIA, SDCBP2, HIGD2A, ETS1, CDHR5, YWHAZ, JAK1, REL, SH3D19, AMN, IFI27, MT-CO3, SUB1, FBLIM1, VMP1, CD69, COX6B1, NAMPT, BRD2, TMEM238, CTNND1, UQCRQ, NDUFB3, ZFAND3, MIF, SRRM2, UXT, HLA-DRB5, DPEP1, ITGB1, UGDH, SON, RABAC1, MYO1D, MYL12A, RPL3, CTSB, MYO15B, ANKRD12

Column: jciinsight-10-194497-s059.xls-fig_9A-gene
Genes (1340): EPS8L2, PSMA2, TPD52, PRDX5, RAB6A, NEDD4L, PHGR1, SERTAD1, RETREG1, NSD3, GTF2E2, EXOC6B, IL10RA, AQP10, MORF4L2, GMDS, FBXW7, SUCO, PPP1R10, RIOK3, SNRPB2, BLOC1S1, RPS12, MAP7, PET100, PTBP3, ADGRG7, ARHGAP21, GRK5, CALR, ESYT2, PHACTR2, SARAF, DDIT4, PARD3B, LRRC1, CD151, RCOR1, ACO2, SFPQ, MGAM, PTPRK, PABPC4, UPF2, CAMK2D, SYTL3, IFITM1, MCU, ABHD2, CD44, FNBP1, ATXN1, CYP3A5, RALGAPA1, MYL12B, CXADR, GPCPD1, SERP1, HPS5, CD48, TRAPPC1, LTB, MGLL, FBP1, MAP3K13, EIF5B, BCAP31, SH3D19, SLC1A1, UBALD2, FNDC3A, RPLP1, ITPKC, RPS15A, RPS19, MTDH, DCTN3, SCAF11, PTK2B, NEU1, KCNK1, PRKCA, DNASE1, SET, HMGN1, SLC2A13, BRD2, CDV3, MT-CO3, ENPEP, NAPRT, LPIN2, SELENOP, CDH17, EVI5, RRBP1, PLEC, ARHGAP15, PTPRC, TMEM258, OGDH, RPS4Y1, GNAI2, TM4SF5, SPAG9, SH3RF1, ABCG5, RB1CC1, GPATCH8, UQCRC1, ZBTB20, PIGR, RPN2, MANF, PCBP1, CHURC1, SAP30BP, VAMP2, CTSA, EVL, SMDT1, MT-CYB, TPM3, PSENEN, GATA4, SLC7A5, H3-3B, PDLIM5, EMP1, WWC1, ARL4C, LHFPL2, UBA52, RPL6, SGMS1, BTNL8, RASAL2, PDIA6, RPL21, TBC1D22A, CLK1, SCAPER, IRF1, PIM3, MYL6, TMEM59, PRKAG2, ATP5MC1, ATP8B1, RPL9, HLA-DRA, MS4A8, RAPH1, LGALS4, FOXN3, ACADVL, KRT10, RSRP1, ATP5ME, PPDPF, CIDEB, PPARA, ABLIM1, GMFG, HYI, MTTP, TRAM1, PPP2CB, APPL2, EPB41L3, YWHAH, TNRC6B, ATP5F1C, SLC9A1, XRN1, ANXA5, RHOH, CD74, SLC25A3, ACBD3, LDLR, UQCRH, ACHE, ADGRE5, DDX18, KLF5, CNBP, STK4, NDUFB9, JMJD1C, SLC15A1, SNX9, RPL8, ATP5MF, CDKN1A, TMPRSS2, ANPEP, AFDN, MYO5B, CEP70, UFM1, RAC2, PLXNA2, KIAA1217, SSR3, SLC25A1, RPL18A, FLVCR1, CST3, FKBP2, CLDN3, JCHAIN, ARID4B, RPS8, SYNE2, SLC44A4, KIF13B, SEC62, XKR9, HSP90AB1, SREBF1, GSK3B, TMC5, PELI2, ALDOA, MSRA, PIM2, DIAPH1, FOSB, SRSF7, PLAUR, SLC30A10, SLC3A2, PTK2, POF1B, ROCK2, ATG4B, SEC24D, JUP, RPS27, GPD2, UBR2, TMPRSS15, CYSTM1, LSP1, NAP1L4, HLA-B, CAMKMT, LCOR, COMMD6, APOA1, EPN1, HKDC1, FBLIM1, ABCC3, BAZ1A, HMGB1, SLC22A23, CLTB, SEM1, TMCC3, RSL24D1, TPT1, USH1C, ARL6IP1, RPSA, LPXN, MYADM, CHAC1, FBXO34, TULP4, PTMA, DPYD, PSMB9, CCSER1, SELENOH, TET2, MKLN1, BAIAP2L1, ERBB3, FOXJ3, EIF2S2, CDC42, PEAK1, PPP2R5C, PDE4B, SLC46A1, PLPP1, MALRD1, ODC1, HBEGF, GABARAP, NHERF1, SMAD3, ICAM3, SLC37A1, RBM47, PHYKPL, MECOM, PLEKHA7, NBL1, MAGI3, KRTCAP2, B3GNT5, ENSA, TFG, ELOB, PDCD6IP, HNRNPC, MYH14, ENPP7, FAM107B, COPS9, MICAL2, RABGAP1L, CCL20, S100A11, KLRB1, RGCC, COX8A, PTPN4, STAT3, RPS23, MAX, G3BP2, ARHGAP32, ATP1B3, ITGB4, KAZN, TES, GUCY2C, KDM4C, UBE2H, DDX17, PCNP, EHD1, RNF114, HSPE1, APOC3, SEC31A, NACA, F11R, HLA-A, ATP1B1, CTNND1, VAPA, MACC1, TENT5A, SULT1A2, ABTB2, SERPINB6, HEPH, FBXL17, CIDEC, MEIS2, VTI1A, RPS9, UBL3, TECR, ATP6V0C, BZW1, RPS17, UFC1, SOX6, RASA2, GPSM3, CD53, SPTAN1, MAP2K2, MXD1, RHPN2, RPL24, TM4SF4, ZFP36, CGN, IGF2BP2, CDK2AP2, LDHA, TAGAP, ARHGEF5, ZNF292, HSP90AA1, SRSF4, DENND5B, MYO15B, RGS1, RAB2A, RNF213, TMEM123, ARHGAP5, TJP2, DERL3, CBLB, APRT, MISP, ST13, RPL4, FTL, LDHB, NDUFC1, SKAP1, RPL36, DYNLL1, RHOC, LAMA3, LIME1, DNAJB1, TAF1D, XBP1, REG1A, TNFRSF14, NIPBL, PLAAT4, ACER3, FOS, RPL10A, PSMA7, HSD17B11, RPL29, NAP1L1, TM4SF20, BCL3, CHCHD3, PPARG, SRSF3, HIGD2A, PNP, CD63, SLC28A1, CD69, CD2, FOLH1, ACTB, COPB1, TMA7, TRAPPC9, UXT, VIL1, CD3E, DNAJB9, TAGLN2, RPL28, TNIK, CDR2, BCL2L1, SP100, PPP6R3, ETNK1, FGD4, NECTIN2, GNAS, RPL37, CLIC4, CUTA, FAF1, PRRC2C, PLA2G4C, MYRFL, EPS8L3, RPL39, LEPROTL1, KRT18, RELB, TPK1, TBCA, MBNL1, TPR, BIRC6, UBE2B, CYBRD1, AQP3, CSNK1D, CLIC5, THRB, NDUFA11, TGFB1, RBM3, DDX3X, S100A10, RPL17, FCGRT, C3orf85, HLA-F, HNRNPU, TOP1, APBB1IP, FRMD3, AKAP13, LIPH, DOCK8, ANKRD11, PTPRCAP, RAB30, SERINC2, STK17A, VIM, ATF3, C11orf86, CEBPB, DPP7, HNRNPM, GOLGB1, VDAC2, H1-4, BAZ2B, BAIAP2L2, MRPS6, INTS6, KIAA1671, RPL36A, CRACD, NDUFB2, TAOK3, LRRFIP1, SKIL, PDCD4, ANKHD1, SLMAP, CD55, ATP11B, ADA, GCC2, RPL31, PRKCE, MYH9, PRSS3, IFRD1, RPL22, LMAN1, TAX1BP1, TXNIP, NHERF4, PRELID1, MIA2, BTBD9, MAP1LC3B, SLC26A3, NF1, FXYD5, THSD4, CTNNB1, ITSN1, GNA11, RPS20, TRIR, CTBP2, EIF3E, NPNT, MAP3K1, SELENOW, RNF19A, ARL6IP5, PTGR1, SPINT1, JUND, TNFAIP3, CYTIP, FABP2, RAB8B, JAK1, SIK3, KIF13A, RPL23A, PNRC1, CES2, NGEF, GCNT1, DRAP1, ENO1, DSP, PDIA4, INF2, APLP2, CAMTA1, PLS1, MT-ND6, C19orf33, SRGN, RAB11FIP1, CDC42BPA, ITGA4, RPL27A, RNASEK, NFAT5, PLAC8, SMARCB1, ARPC1B, SUSD6, ABHD17A, NR5A2, CORO1A, CTNNA1, AP1AR, KMT2C, TM6SF2, EPRS1, EIF4A2, HADHA, CXCR4, CD164, CDHR2, NFIB, MT-CO1, PKN2, GCNT3, PMAIP1, OPTN, PTPN1, PTPRR, PPIB, APOA4, DIAPH2, TIMP2, DAPP1, RANBP2, COX5A, VMP1, NDUFV2, CYP2C18, LMAN2, SEC61B, SUPT5H, PFKP, BCLAF1, FNIP1, CAB39, NDUFB4, CD3D, CASK, STAG1, HERC4, EZR, APOO, PDE4D, HNRNPA3, CDK11B, RPS7, ADIRF, SLC4A7, JPT1, ANKRD17, PARP14, MT-ND1, CMIP, NOP53, SLC13A2, ADIPOR2, RPS6KA5, TXNDC5, CREB3L3, CEMIP2, RAC1, NHSL1, GADD45A, FUS, GSDMB, ABCB1, PAK1, ACE2, CPEB2, RAPGEF1, CLDN7, DAB1, TUBA1B, SNRPD2, RPL12, ARHGEF12, EFHD2, EIF4G3, AMN, RPS28, LPGAT1, RASSF6, IL7R, CUX1, WWP2, HSPB1, MALL, RPS4X, EPS8, DDX60L, MDK, RPL35A, ITM2C, EEF1B2, RPS3A, ARIH1, DAD1, CLEC2B, HNF4A, ATP5IF1, UQCRQ, CFLAR, TENT5C, PAIP2, SDF2L1, SLC6A19, GABARAPL1, SAMSN1, UTY, KRT20, SMCHD1, RPLP2, MZT2B, SIL1, LAPTM5, KLF6, SLC41A2, ERBIN, ANXA2, VNN1, PLD1, HCST, ITGB1, FAM3C, UBE2D3, KIF16B, CD81, MBP, ATP5MG, USP15, INSR, KIFC3, RAPGEF5, RALGPS1, ADD3, SECTM1, TMSB4X, CTSE, FNBP4, ABHD18, BTG2, RPS21, AHNAK, REEP3, CHD9, TRIM31, SLC25A5, RPL7A, ZFAND5, PPP1CA, ALPI, SPSB3, UBE2D2, H2AZ1, TMEM45B, ITSN2, LUZP1, SCAND1, KDM2A, SEPTIN1, ID2, NCOA1, ATP5MC2, DDX24, MEP1A, JUN, BTF3, MT2A, TEX14, SON, SMIM31, GUCA2B, ST14, RPN1, TSPAN8, SSR4, RBM25, RPL15, EHMT1, RPL10, ANXA1, CCL5, SCP2, PAPOLA, TUBA1C, ARID5B, CCSER2, HHLA2, WWOX, RPL36AL, KHDRBS1, PRPF38B, PKM, KDELR1, SMURF1, BIRC3, SDCBP2, AKR1B10, USP25, RBM39, GLS, NDUFC2, ITFG1, S100A6, EXOC4, ETS1, TMEM65, RPS25, ASH1L, DENND1A, SPINT2, PNPLA2, LCK, PPP1R2, MIF, RPS16, PARK7, ETV6, HSPD1, STAT6, KDM6A, ADTRP, CMPK1, VAMP8, TMEM256, GPA33, SHROOM3, PICALM, SEMA6A, AGMO, EIF4A3, PSMB10, PARP4, CDK8, OSBPL3, CDH1, NDUFS5, ANKRD37, CELF2, USP34, RPS2, SIPA1L3, SPATS2L, EDF1, PABPN1, SPCS1, ARHGAP26, TNFRSF1A, SUMO2, SLC8A1, EPC1, SPTBN1, TSPAN3, DGAT1, TCF12, HNRNPDL, PCSK5, NDUFA13, UPP1, PAN3, TMBIM6, TPM1, CRIP1, RPS15, HAX1, CTSZ, CSTB, ACTN4, AGPAT2, CSNK1A1, RPS29, RGS2, PPIA, DNM2, RAN, RPS18, CD3G, TJP3, A1CF, LDLRAD4, RPS13, SBF2, FYB1, CHMP4B, MT-ND3, TRANK1, RPS26, UQCRB, EEPD1, AFF4, MAT2A, OCIAD2, HNF4G, TOR1AIP2, ATP5F1A, CAST, MT-ND2, CALM2, EIF1, RPL13, CSNK2A1, LARGE1, VPS13A, LGALS1, TJP1, MAP3K2, CD2AP, ANXA4, SKP1, CCNL1, NDUFS7, NCOA2, PTGES3, CNKSR3, PLCG2, NR4A1, SULT1A1, UBE2R2, HM13, ABHD3, ATP6V0E1, ATP5MC3, PSMA3, KDM6B, ANKRD12, SMIM24, SRI, SELENOS, ARF4, ARHGDIB, PFDN5, TSC22D3, IER2, SAT2, HMGN2, ALDOB, DNAJC1, YWHAZ, ADK, LGALS3, WSB1, LY6E, DYRK1A, EIF3F, MUC17, LRBA, FAM135A, INPP4B, GPRC5A, NCKAP5, SUB1, PPP4C, ACOX1, NFKBIZ, MME, RPL41, TCEA1, KALRN, ATP2B1, CLDN4, CD8A, ZZEF1, RACK1, MBNL2, PIP5K1A, MYO1D, LCP1, RPL34, H1-10, CYTH1, LOC102723407, ETS2, PCK1, DAPK2, PSEN1, SLC5A1, COX6A1, HIVEP2, SMIM26, TMBIM1, NPM1, MYO1A, EMD, SMPD3, ACTG1, ENTPD7, B2M, DPEP1, LIMA1, TRMT112, HCLS1, GOLGA4, SIPA1L1, CCL28, COBL, ARPC2, ISG15, ZNG1E, RPS24, AFF1, RHOF, SSR2, RPL13A, PDXDC1, CALM1, HPCAL1, ATOX1, STK17B, PTPRF, SLC39A4, DENND1B, PPP1CB, EMP3, FHIP1A, PTPRD, IQGAP1, MUC3A, CD7, PTPRH, ANXA11, RPL7, POLD4, FOXP1, FAM13A, ZNF706, TDP2, ACY1, VPS13B, AGAP1, UBE2S, MAST4, FOXP2, GNAQ, HNRNPAB, SEC61G, RPS14, COTL1, DSG2, NUB1, RPL35, RBIS, NCOA4, SSH2, RALGPS2, OSBPL8, S100A4, PABPC1, ARHGDIA, MICALL2, TAF10, DDX21, FRYL, ATRN, MUC13, VPS37B, RPL19, TICAM1, WDR74, DLG1, ZSWIM6, ACSL5, HPGD, C1orf21, P4HB, CDHR5, EIF3H, SRP14, LLGL2, H1-2, MYO6, RPL14, DUSP5, PIAS1, EEF1D, NAMPT, IFI27, ANAPC16, AOC1, NUMB, RPL18, RAB7A, CD99, HNRNPA1, DNAJA1, CYBA, TMEM117, NCOA7, ABR, WIPF1, RPLP0, PPP2R2A, PAFAH1B1, NR4A2, SLC20A2, ERN1, SLC25A37, RPS6, PON2, PEBP1, TSC22D2, GNB1, NR3C1, IDS, APOB, TARS3, SERPINA1, RBBP6, TMED10, SI, NDUFB11, EIF5A, KRT19, TLE5, MICAL3, CCDC68, ATP5PF, PIP5K1B, CALM3, CHKA, SPINK1, VAV2, C19orf53, KTN1, MYO1E, FKBP11, MOB3B, SERBP1, AKR7A3, CHCHD2, GBF1, SEC11C, VEGFA, EPCAM, CFL1, ANKRD28, CD247, ARFGAP3, PGK1, HBP1, MRPS21, ONECUT2, FAT1, SRRM2, HLA-DRB5, OS9, ATP6V1G1, RPL27, HSP90B1, CIRBP, ALCAM, MBD5, GK, ANO10, WTAP, PBX1, FAU, MGAM2, MAP2K3, MICOS10, NR3C2, CAMK2N1, SMIM22, CLDN15, STK24, BTG1, KHK, PRELID2, MT-ATP6, MNMIP1, FTH1, NRIP1, ANKRD44, NDUFB7, DOCK5, AGFG1, SAT1, SRPRA, CDK13, TBC1D5, STK39, MAST2, ABCA5, NUFIP2, RAP1B, KLF3, LNX1, ARL14, NPAS2, PRKG2, EIF4G2, MYO7B, NME2, RPS5, NPC2, BCAS2, HERPUD1, ERP29, GNG12, SEL1L, PARD3, LPP, EEF1G, ZFAND3, CSDE1, TCF7L2, RPL26, INAVA, SPCS2, AREG, FOXO3, IFITM2, PRR13, SF3B2, GADD45B, REEP5, RPL32, FAM3B, OST4, ANK3, H4C3, EXT1, ZNF407, GPBP1, GULP1, SLC25A6, EML4, UACA, MZB1, PCLO, ADD1, NEDD9, TRAK1, MED4, ELF3, COX6B1, IL32, OCLN, CAPZB, CYCS, CASZ1, CYB5A, PDIA3, PATJ, TRIP12, PTPN22, FYN, LMTK2, MACF1, RSBN1L, MPP1, IQGAP2, CREM, ERRFI1, SLC4A4, SOD1, CIMAP1B, EMB, CARMIL1, ZFAND6, SF1, MAP4, DST, PSMD1, RPL37A, LAMB3, TYMP, C12orf57, GDA, PLP2, UBC, ZRANB2, CYP2C19, THRAP3, PKP4, SERPINB1, GPR183, CDC42SE2, PELI1, ELF1, UAP1, PTP4A2, YPEL5, CD52, ARHGAP42, MAGI1, RESF1, ABCG1, DAZAP2, POU2AF1, SULT1B1, SGMS2, AFMID, DENND4A, PRMT1, BRAF, SH3BGRL3, PRAP1, DUSP2, ANTXR2, RPS3, SRSF11, LMNA, TCF25, IDI1, KRT8, AKAP8L, COXFA4, GNG5, CD37, WDR83OS, RBM6, RAB1A, PTGER4, PGAM1, ITGA6, CRY1, EEF1A1, MPHOSPH8, PTPRJ, RPS27A, RPL11, S100A14, CKLF, WDR1, COP1, DSC2, RPL30, FLNB, NBEAL1, NKG7, RPL3, OTUB1, EIF4B, TPM4, MGST3, TNFRSF10B, RAB10, RPL5, VOPP1, LRRFIP2, HLA-C, DUSP16, SELENOF, BNIP5, FHL2, MGAT5, LMO7, ABHD5, RABAC1
